Source: Rummagene, which extracts columns of genes from supplementary tables. Genes are given as human symbols even where the study used another organism, and not in the table's order.

Genes (61): DDHD2, VTI1B, ADCY8, NEMF, SCAMP4, SLC30A9, HTT, TSSC4, WASHC4, CYBC1, CREBBP, SLC25A17, QRICH1, EHD1, SCYL1, TMEM126A, OXA1L, UQCRQ, GPNMB, PGM2, EPB41L5, SURF2, DDA1, MIEN1, KRCC1, SLC30A7, NGB, YIF1A, KCTD2, TBC1D5, PHF23, YME1L1, ARK2N, MAP2K7, COQ5, PIGK, UBAC2, APOOL, PIGT, ARIH1, ILK, RALGAPA1, IWS1, BUD23, CBL, SS18L1, RPTOR, KCTD17, AGPAT5, MTCL3, AKR1C1, SPTLC2, C2CD5, IL33R, METTL13, WDR37, RHBDD2, LDAH, UBR7, NMD3, TMCO1
Column: 41598_2025_Article_91701.nxml-Table_1-Gene_names

Genes (62): RRP1, MSH3, AP3S1, TXLNA, ACTN2, WDHD1, SUPT16H, TRIR, PTPN23, PRRC2C, MRPL18, MIEN1, RCN1, ATXN2, SURF2, CUL2, H1-0, NELFE, GIGYF2, CREBBP, COQ5, AGK, UQCRQ, AGFG1, TOP1, METTL13, SFN, SCAMP4, QRICH1, UBAP2L, EIF2A, RABL6, KCTD2, ARID1B, STAM, TMEM165, ROCK2, KRCC1, TMCO1, FLNC, HTT, SLC30A9, OGA, CYBC1, NGB, RPS26, ADCY8, GNAI2, ANKRD28, CWC15, TSSC4, USP24, APOOL, MYO9B, IRF2BP2, TMEM126A, WDR37, IL33R, PNO1, AHNAK, RPTOR, CSRP2
Column: 41598_2025_91701_MOESM1_ESM.pdf-0-Unnamed_4

Genes (66): SUPT6H, LRBA, RTF1, SRSF4, RRP1B, NOL10, TBK1, YME1L1, VTI1B, ARK2N, PHF23, GNAI1, PPAN, RHBDD2, YIF1A, EPB41L5, CBL, SLC25A17, NEMF, HP1BP3, DDHD2, BABAM1, LDAH, PBRM1, GPNMB, SPTLC2, WAPL, UBAC2, RABEP1, PIGT, MACF1, MTCL3, AKAP12, OXA1L, TRIO, SEC23IP, AKR1C1, WASHC4, AGPAT5, ILK, PGM2, MAP2K7, LBR, RALGAPA1, TBC1D5, BUD23, PIGK, NMD3, UBR7, ARL6IP4, DST, XAB2, EHD1, EIF4ENIF1, ARIH1, LRRC41, OSBPL8, KCTD17, DHX38, MEPCE, SCYL1, NOP16, SLC30A7, MRPS18B, C2CD5, IWS1
Column: 41598_2025_91701_MOESM1_ESM.pdf-1-CAMK2D

Paper: PMC11880548
